Paper: PMC11609525
Source: Rummagene, which extracts columns of genes from supplementary tables. Genes are given as human symbols even where the study used another organism, and not in the table's order.

Column: mmc1.pdf-1-Target; mmc4.pdf-16-Target
Genes (5): VSIG4 TIMD4 CD163 PTPRC CCR2
